Paper: PMC7676914
Gene lists read by software from the paper's tables and supplementary files (Rummagene). Names were converted to human gene symbols, whatever the organism studied; row order is not kept.

Column: fimmu-11-579480.nxml--Gene
Caption: (Figure 5A). The predicted epitopes differing by only one amino acid are listed in **Table 2**  Predicted epitopes from SARS-CoV-2 that are single amino acid variants of human proteome counterpartsHTR1BTOR1B,PRXL2AHCFC1SLC2A4HAVCR2RANBP6FAM114A1ZP4PAMPTPDC1
Genes (9): HAVCR2 HCFC1 RANBP6 FAM114A1 SLC2A4 HTR1B PAM PTPDC1 ZP4
